Gene lists read by software from the paper's tables and supplementary files (Rummagene). Names were converted to human gene symbols, whatever the organism studied; row order is not kept.

Genes (40): AHSP, ALAS2, BCL2L1, CA1, DCAF12, DIS3L2, DMTN, EPB42, ESPN, GMPR, GYPB, GYPC, HBG1, HBM, HBQ1, KLC3, KLF1, MIMS2, MRC2, MYL4, OR2W3, OSBP2, PDZK1IP1, PLEK2, PLVAP, RUNDC3A, SEC14L3, SELENBP1, SLC14A1, SLC25A39, SLC4A1, SLC6A8, SLC6A9, SNCA, STRADB, TMPRSS9, TNS1, TROAP, TUBB2A, VWCE
Column: pnas.2201967119.sd02.xlsx-Top_50_up-regulated_genes-Top_50_up-regulated_genes

Genes (42): APP, ATP5MK, CCDC7, CMC1, COMMD6, COMMD8, COX7B, COX7C, CSTA, CXCL8, DBI, FBXO25, FKBP3, G0S2, HMGB2, IFT25, LSM3, MAGOH, NDUFA1, NDUFA5, NDUFB1, NDUFB3, PET100, PFDN5, RPL22L1, RPL26, RPL31, RPL34, RPS24, RPS4Y1, RPS7, RSL24D1, S100P, SANBR, SNRPD1, SNRPE, SNRPG, SPON2, ST6GAL2, TBCA, TOMM7, UQCRB
Column: pnas.2201967119.sd02.xlsx-Top_50_down-regulated_genes-Top_50_down-regulated_genes

Genes (47): BICD2, C11orf58, C2CD3, CDKN1C, CLEC2L, COL11A2, CPN1, DENND1A, DIAPH3, DNASE2, DNMBP, DTWD2, DYNLT3, EYA3, GALNTL6, GET4, HLA-DOB, HMGXB3, IL20RA, INPP5A, ITPRID1, NCAPH2, NHERF4, PAOX, PHYH, PIAS1, POFUT2, RABGGTB, RGS6, SCN1A, SLC18A1, SLC6A18, SOCS5, ST3GAL3, TBC1D8, TIGD1, TOX2, TRHDE, UBR2, UIMC1, USP34, USP35, VAMP3, ZBTB10, ZDHHC5, ZFAND4, ZNF273
Column: pnas.2201967119.sd03.xlsx-Sheet1-Unnamed_6

Genes (50): BDH2, BICD2, C11orf58, C2CD3, CDKN1C, CLEC2L, COL11A2, CPN1, DENND1A, DIAPH3, DNASE2, DNMBP, DTWD2, DYNLT3, EYA3, FIGN, GALNTL6, GET4, HLA-DOB, HMGXB3, IL20RA, INPP5A, ITPRID1, NCAPH2, NHERF4, PAOX, PARP11, PHYH, PIAS1, POFUT2, RABGGTB, RGS6, SCN1A, SLC18A1, SLC6A18, SOCS5, ST3GAL3, TBC1D8, TIGD1, TOX2, TRHDE, UBR2, UIMC1, USP34, USP35, VAMP3, ZBTB10, ZDHHC5, ZFAND4, ZNF273
Column: pnas.2201967119.sd01.xlsx-Sheet1-Unnamed_6

Paper: PMC9335189
